Paper: PMC10256737
Gene lists read by software from the paper's tables and supplementary files (Rummagene). Names were converted to human gene symbols, whatever the organism studied; row order is not kept.

Column: 42003_2023_4973_MOESM5_ESM.xlsx-Sheet1-Target_Gene
Caption: BioProject PRJNA876046. Antibody and oligo information can be found in Supplementary Data 1 and **2**  Supplementary Data 2
Genes (19): IER3 BCL2 CD207 CAPG CCR5 SLC7A11 CCL5 HIPK3 TMEM50B KIT EGR1 GAPDH ACTB TLR2 GPR132 MYC TRAF1 TGOLN2 SIDT2

Column: 42003_2023_4973_MOESM4_ESM.xlsx-Sheet1-Unnamed_0
Caption: below: NCBI BioProject PRJNA876046. Antibody and oligo information can be found in Supplementary Data **1**  Supplementary Data 1
Genes (8): KMT2A ZFP91 MCRS1 CAPG RPL4 GAPDH WDR5 EEF1G

Column: 42003_2023_Article_4973.pdf-0-CAPG
Genes (5): FCER1G SLC7A11 CD207 GPR132 HIPK3
